Paper: PMC8786726
Gene lists read by software from the paper's tables and supplementary files (Rummagene). Names were converted to human gene symbols, whatever the organism studied; row order is not kept.

Column: Table_1.docx-0-Gene_name
Caption: Validation was first performed on the six pairs of OSCC and OLK tissue ( **Supplementary Table S1**)  Click here for additional data file
Genes (9): CEP128, CREBBP, CYP24A1, EPHB4, ERICH1, NUP98, PDS5B, POMT1, UBA2

Column: Table_1.docx-0-Gene_name_1
Caption: Validation was first performed on the six pairs of OSCC and OLK tissue ( **Supplementary Table S1**)  Click here for additional data file
Genes (10): CEP128, CREBBP, CYP24A1, EPHB4, ERICH1, NF1, NUP98, PDS5B, POMT1, UBA2
